Gene lists read by software from the paper's tables and supplementary files (Rummagene). Names were converted to human gene symbols, whatever the organism studied; row order is not kept.

Genes (12): CLEC3B, FDFT1, TNPO2, SLC27A1, NCSTN, TTR, APOA1, GUSB, HSDL1, VAPB, PRKCSH, AMBP
Column: 12864_2024_Article_11034.nxml-Table_2-Protein_name

Genes (735): KRT19, NDUFA10, REEP5, RAB8A, RSL1D1, FN1, NDUFA8, SLC39A7, ZMPSTE24, CRAT, ALB, NT5E, IMMT, GANAB, DHCR7, TAPBP, SLC25A11, SERPINA7, EPHX2, PON2, HTRA2, FHIT, FGA, GBA1, SDHA, APOD, ARMC10, PREB, HP, TKT, HBB, SEMA7A, MCEE, FDXR, LMNB2, CCT8, GPX8, FMC1, IER3IP1, SERPINH1, UBA1, VAPA, SEPTIN2, DPP7, ATP5PO, COPG1, PPT1, RAB6B, SAMM50, EPB41L2, HACL2, FGG, LETM1, KTN1, CFI, ALDOA, PCBD2, ATP2A2, F2, MYO1D, CAT, MPDU1, PCYOX1, ORMDL3, PRAF2, DCD, SARNP, CFB, RIDA, PGD, C3, SERPINF2, LMNB1, HSD17B1, FASN, ATP5F1C, TRMT112, NDUFA9, PTGFRN, SEC31A, MTFP1, PSMD13, ACAT1, ERLIN2, RRBP1, PFKM, H1-1, MCM4, GALNS, PTRH2, RTN4, TMX1, MTCH2, ISYNA1, HK1, IDH3B, ETFA, LRG1, SOD1, MTARC2, SSR4, PEBP1, B4GALT4, RAB2A, GLB1, ESYT2, STX7, DAD1, TRIM28, PDIA5, CYB5A, LHPP, PTX3, SF3B5, HIBCH, GLRX5, TOMM40, TMEM256, PMPCA, FBLN1, NDUFA7, TRAP1, PKM, RNH1, MTDH, IGFALS, VAPB, NSFL1C, SIRT5, WFS1, CSN1S1, LUM, SNRPB2, B3GLCT, TIMM21, HEXA, PDIA4, HSD17B4, TALDO1, CA2, SMIM1, DNAJC3, ASPH, TXN, AGK, GNA13, ACO2, H1-5, PPP1CB, LRRC59, CAPZA1, ERLIN1, CTSB, PGR, LAMTOR2, SCAMP2, SAFB2, F13B, MDH1, TMEM35A, RPL14, AK2, CCDC134, CTSA, CHCHD3, ETHE1, ATP13A1, NDUFAF7, PHGDH, CSTA, ATP5F1A, DLAT, EIF3B, NDUFC2, PDIA3, HYOU1, SLC25A20, H2BC15, UPK1B, PGRMC1, RAB5B, BSG, GPX1, STBD1, PSMB5, SPCS1, CNRIP1, SCD, GPX3, RBM12B, NIPSNAP2, NDUFA12, TFRC, MGST1, SLC75A1, BLVRA, ANXA6, ECM1, SCCPDH, COLGALT1, KNG1, ITGAV, PRDX2, SELENOH, PDCD6, ATP1A1, ECH1, P4HA1, PIGS, TOP1, TMTC3, GJA1, F13A1, CKAP4, P4HA2, CYP11A1, ANXA1, YIF1A, ATP6AP2, ACAA2, TOP2B, HK2, RTRAF, PSMD5, HSP90B1, CHP1, RPN1, ANXA4, MVP, APEX1, ACSF2, TMEM14C, PLG, DDX31, COA1, C2, FDPS, CCT2, PRDX5, DHRS1, MOGS, NAGLU, DIABLO, DLST, RCN3, ARHGDIA, ITIH1, ACLY, C9, TCP1, P3H3, ETFB, ERP29, PTGR1, PRKAR2B, NDUFB5, RNF213, PAPSS2, MICOS13, FIS1, COPA, PRDX4, LBP, EMC4, AMBP, TNFAIP6, FDFT1, SERPINA1, ECE1, PBXIP1, PSME2, NIPSNAP3A, ECHS1, SLC27A1, C8B, GAA, C1QBP, F9, LONP1, PC, FH, RBM3, TMPO, HSDL1, C1QC, GATD3, SLC12A7, SMARCA1, GSTA1, SYNE2, MDH2, DDOST, SAFB, SLC4A1, CCT5, ANXA5, FETUB, SLC25A6, SEC16A, SCP2, TAGLN2, ERAP2, CBX1, H6PD, ENO1, CYP17A1, SEPTIN11, PGK1, DKC1, ACSL3, HDGF, SUCLG2, LSS, RPL18, COLGALT2, AP2A2, LECT2, SSR3, CDH6, OCIAD1, DERL2, UGGT1, FDX1, PTMS, SART3, NUMA1, OAF, ABHD11, ATP5PB, TXNDC5, HIGD1A, PRDX3, ATP5ME, NPTN, NUP98, ITIH3, PCCA, SNRNP40, STOML2, MECR, HDHD5, HSPA5, C1QA, ACADVL, NDUFA11, C1S, SAE1, ZP3, SERPING1, MASP2, CTNNA1, ITGA6, PFDN5, GSN, AUP1, TST, DDX21, HACD3, SPP2, RANBP2, MBL2, RALA, BCAT2, HADH, DLD, VIM, B3GALT6, HEBP1, A1BG, FUCA1, C8G, SACM1L, NOP58, MYDGF, SRRT, HPX, RUVBL1, FCGRT, ITIH2, DHCR24, MCM7, ALDH2, CRELD1, EMD, TNPO2, ILF3, PROC, PHB1, GOLGA5, DHRS7B, MRPS16, ME2, H2AX, IVD, H1-2, CDIPT, CNEP1R1, GOT2, GPX7, TMBIM1, TMEM167A, PFN1, EHHADH, EBP, SGSH, PGLYRP2, VKORC1, C8A, CERS2, BRI3BP, PHPT1, SNRPA1, PRRC1, ADAM17, ABCD1, HMOX2, KPNB1, TPP1, ITGB5, RBM4, SLC27A2, ALDH1L1, PSMD12, FGL1, RDH11, APOO, SCARB1, NDUFA6, SOD2, SELENOM, ACAD8, MFGE8, NAP1L4, IAH1, ABHD6, LBR, SIRT3, PAICS, RCN2, HNRNPU, MIF, DDRGK1, NIPSNAP1, MGP, MYL3, ARL6IP5, TMX3, APOOL, RPLP0, ATP5F1B, LRPPRC, SFPQ, IGDCC4, SCARB2, P3H1, NDUFS6, CCAR2, SERPINC1, ERMP1, HMGB3, SRPRB, POFUT2, NUCB1, SERPINA5, ERP44, LMNA, P4HB, ESYT1, SEC13, IDH3A, PLBD2, TFR2, DHRSX, HRG, DBI, PSAP, KARS1, ACOX1, NHLRC3, STT3B, QARS1, PIGT, DDX5, LMAN2, ZP4, PFKL, NPC1, ITIH4, TSFM, SNRPE, OSTC, POGLUT2, PPIC, ATP5F1D, NUP35, DYNC1H1, HADHA, OAT, EZR, APOE, ALDH7A1, GC, APOA1, EMC1, DDT, PLOD2, DNAJC10, GCLC, SLIRP, FARSA, RBM25, ADIPOQ, CENPV, SNRNP200, SSBP1, ACBD3, PLPP3, SLC39A14, PLOD1, ANXA7, APOA2, NDUFB6, HSPA4, OGDH, AHSG, CHID1, DHX9, ACSL4, STX18, ST3GAL4, VWA1, C7, TIMM8A, PRKCSH, ATL3, ITPR1, AKR1B1, FNDC3B, AOX1, EIF3L, SERPINE2, TOMM22, LDHB, ACADSB, COPB2, LMAN1, NCSTN, PRPF8, NDUFB10, LRPAP1, USO1, LSM3, HSD17B12, SLC25A5, SCAMP3, BCAP31, IDH2, KDELR2, SIL1, CLPTM1, HSD17B11, SUN2, SEL1L, EIF3C, GPI, FSHR, PGM2, RBP4, PPP1CC, CACYBP, NUDT9, SEC24C, TIMM17B, SLC25A13, TOR1AIP1, RPS3, HSPG2, NENF, TOMM6, CTSD, ATP2B4, MGAT5, BPHL, AIFM1, UQCRQ, ATP6V1G1, BTD, TPR, PTGES, CNPY3, SERPIND1, EPRS1, CP, EXOSC6, EMG1, TGOLN2, MTX1, PIGK, CCDC167, PSMD6, SMARCC2, RAB5C, MSMO1, RPL13, APMAP, TTR, PON1, ATP5MK, SHMT2, SEC23A, FBP1, PYGL, CLPP, PPA2, SLC3A2, IDH3G, COMT, APOH, LGALS3BP, NDUFB9, SLC25A3, APOA4, AFM, MPC2, NDUFB4, ATP5PD, H3C1, THRAP3, F10, POLDIP3, SRSF10, SND1, HM13, AZGP1, RPL22, TOR1A, HSPD1, EEF1G, MAN2A1, NCLN, NDUFA2, RPS16, PARP1, MRPL22, EEF1D, RAB5A, ACADS, LAMP2, HSPB1, DNASE1L1, GDI1, SUCLA2, CNPY4, PRDX6, NNT, ME1, BLVRB, TUSC3, COQ5, MTHFD1L, NUP93, MAN2B1, PFDN1, F5, TOMM70, USP5, GLUD1, TF, NUCLEOLIN, ZP2, RAB12, PYCR1, GOLPH3, DPM1, HADHB, SLMAP, PROS1, C6, CEBPD, NDUFA13, RANGAP1, APOC3, STMN1, CANX, RAB11B, CPD, HP1BP3, MCM3, PSMD2, FAHD2A, PGAM5, TM9SF2, PBRM1, AKR7A2, POSTN, RPN2, TMEM263, VTN, GAPDH, CLEC3B, NDUFB11, DECR1, RPL7A, UBC, SOD3, PITRM1, RPLP2, PSPC1, PSMA1, COXFA4, SERPINF1, CALR, ASAH1, LPCAT3, NME2, ALDH4A1, GUSB, ERAP1, HSDL2, PSMD1, AMACR, LAMTOR3, CPN2, MIA3, PHB2, HSD17B10, CYP19A1, ECI1, ATP1B1, PLP2, FLNA, PPIB, TMEM43, ADPGK, FGB
Column: 12864_2024_11034_MOESM1_ESM.xlsx-Liste-Unnamed_3

Genes (46): APOA1, MGST1, GUSB, GATD3, VAPB, RAB5A, GLRX5, RAB5C, RAB8A, RTN4, TPR, PRKCSH, HRG, SF3B5, AKR7A2, P4HA2, RAB5B, LBP, FHIT, NCSTN, LRPAP1, PPT1, ITIH2, CLEC3B, C1QC, ZP4, SLC27A1, TNPO2, IGDCC4, LMAN1, C7, NDUFA7, PBXIP1, RPS16, TST, HSDL1, SCP2, DCD, AMBP, VTN, CDH6, TTR, POFUT2, FDFT1, REEP5, ETFB
Column: 12864_2024_11034_MOESM2_ESM.xlsx-R0R50WF0WF50-Unnamed_4

Genes (27): ORMDL3, TMX1, PPT1, RDH11, RTN4, RAB5A, RAB5B, SF3B5, GJA1, TNPO2, RAB5C, MGST1, VAPB, GPX7, HACL2, POFUT2, MPDU1, AKR7A2, HSDL1, VKORC1, TPR, SLC27A1, GLRX5, C1QC, MGP, GUSB, PRAF2
Column: 12864_2024_11034_MOESM2_ESM.xlsx-R0vsR50-Unnamed_3

Genes (23): LMNB1, HSDL1, APOA1, APEX1, ECE1, ZP3, RBP4, TNPO2, PDIA4, TPR, SUN2, AKR7A2, NCSTN, CLEC3B, APOA4, LMNA, GUSB, LBP, BCAT2, PFN1, TTR, P4HA2, HRG
Column: 12864_2024_11034_MOESM2_ESM.xlsx-WF0vsWF50-Unnamed_3

Genes (31): FDX1, NDUFA7, HBB, APOD, ITIH2, PRDX2, ZP3, GLRX5, PPT1, SF3B5, RAB5B, PBXIP1, MGP, MPDU1, RAB5C, TMEM256, TST, H1-5, FHIT, RTN4, FDFT1, CDH6, LRPAP1, KNG1, REEP5, H1-2, DCD, AKR7A2, ETFB, PRKCSH, VAPB
Column: 12864_2024_11034_MOESM2_ESM.xlsx-R0vsWF0-Unnamed_3

Genes (42): ATP5F1B, NCSTN, P4HA2, RPN1, LMNB1, RBP4, ST3GAL4, TST, LPCAT3, EHHADH, TTR, CALR, POFUT2, CDH6, ALDH2, LBP, HP1BP3, APOA1, C1S, FH, FDXR, BCAT2, FHIT, DDOST, ADPGK, RPN2, ATP5F1A, RCN2, PIGT, SUN2, DCD, LMAN1, SLC27A1, NIPSNAP3A, FGB, SLC25A13, HSPG2, P4HB, TOMM70, HACL2, FN1, FDFT1
Column: 12864_2024_11034_MOESM2_ESM.xlsx-R50vsWF50-Unnamed_3

Genes (14): CDH6, TNPO2, FHIT, SF3B5, RTN4, TST, TPR, P4HA2, FDFT1, HSDL1, NCSTN, DCD, AKR7A2, GUSB
Column: 12864_2024_11034_MOESM4_ESM.xlsx-Feuil1-Unnamed_3

Paper: PMC11568600
